Paper: PMC5399630
Gene lists read by software from the paper's tables and supplementary files (Rummagene). Names were converted to human gene symbols, whatever the organism studied; row order is not kept.

Column: fnhum-11-00195.nxml--Subjects
Caption: for this study. The clinical details of the amblyopic subjects are shown in Table **1**  Clinical details of the strabismic amblyopic subjectsST1ST2ST3ST4ST5ST6ST7ST8
Genes (6): CD82 CRYBG1 DENND2B MMP11 SDCBP ST7
